Paper: PMC10741987
Source: Rummagene, which extracts columns of genes from supplementary tables. Genes are given as human symbols even where the study used another organism, and not in the table's order.

Column: cancers-15-05834.nxml--Gene_Alteration
Caption: morphological features, including the distinctive large spindle/epithelioid cells that characterize such melanocytic tumors [13,14] (**Table 1**)  Genetic drivers in Spitz tumorsALKROS1NTRK1NTRK2NTRK3RETMETBRAFMAP3K8ARAFMITFPRKCAPRKCBRASGRF1PRKDCFGFR1ERBB4RAF1MAP3K3MERTKLCKHRASMAP2K1
Genes (8): MET, BRAF, MAP3K8, MAP2K1, ROS1, RET, ALK, HRAS
